Source: Rummagene, which extracts columns of genes from supplementary tables. Genes are given as human symbols even where the study used another organism, and not in the table's order.

Genes (5): GSTM4, GSTM5, GSTM1, GSTM2, GSTM3
Column: 12881_2020_Article_1066.nxml--Gene
Caption: Survivorship curves of GSTM genes are summarized in Fig. 4A–E. Only low expression of GSTM**1**  Prognostic survival analysis resultsGSTM1HighLowGSTM2GSTM3GSTM4GSTM5

Paper: PMC7296959
